Paper: PMC11115314
Source: Rummagene, which extracts columns of genes from supplementary tables. Genes are given as human symbols even where the study used another organism, and not in the table's order.

Column: pone.0303686.s003.xlsx-proteinGroups_160-Gene_names
Genes (139): AGO1, AGO2, ERP29, SYNCRIP, ZNF160, ITGB5, HSPB1, DDOST, JUP, HSPA5, RPS3, MLEC, CANX, S100A11, TNIK, RAC2, RPN1, PLD3, SSR4, KRT9, IDH2, CAP1, FCER1G, GANAB, KRT10, CD44, TUBB, SRCAP, LGALS1, ZNF311, ITGA5, SLC25A3, PRDX1, MDH2, ATP5F1A, SSBP1, S100A6, LMNA, GSTP1, STAT3, ACAT1, KRT6B, PPM1G, VIM, GAPDH, MTHFD2, PPIB, PDIA4, HSP90B1, KRT5, RAB7A, CD163L1, SLC2A1, PDIA6, ZMPSTE24, MYL6, TPP1, HSPA6, EEF1B2, PIP, ATP5F1B, LGALS9, FABP5, HSPA9, SCARB2, SEC22B, DCD, HADHB, EEF1G, TKT, PRDX3, ALDOA, DSC1, CSE1L, BAIAP3, KRT78, HSD17B11, RAB5C, HYOU1, H4C1, KRT1, MSN, RAB8A, DSG1, RPN2, ATP5F1C, ARG1, HNRNPA2B1, SYPL1, CSTA, P4HB, ACSL4, PPT1, GRIP1, RPL7, ITGB2, RTN4, VDAC1, MAP7D2, FLG2, SLC25A5, KRT17, HRNR, TMEM33, RPL13, LYZ, POTEF, HSP90AB1, PRKAR2A, LMAN2, DPP7, LAMP1, DECR1, PRKCSH, KRT15, HSD17B4, KRT16, TUT4, CALR, SPN, MYCBP2, KRT2, SQOR, HSPA8, DSP, PDIA3, CES1, TNRC6B, CD63, AGO3, PRKAB2, LANCL1, SCAMP2, KRT14, ANPEP, GRPEL1, HSPD1, PECAM1, STUB1

Column: pone.0303686.s003.xlsx-protiens_2or3_out_of_3_rep-Gene_names
Genes (45): AGO1, GRPEL1, LANCL1, RPN1, STUB1, EEF1G, LMNA, SLC25A5, SEC22B, AGO2, HSPA8, DDOST, PPT1, ITGB2, RPS3, HSPA6, CALR, HSD17B4, PDIA3, GAPDH, RAB7A, GSTP1, ATP5F1A, MSN, TMEM33, PDIA6, ATP5F1B, PRDX1, HSPA9, TNRC6B, PPIB, HSPA5, FABP5, P4HB, ANPEP, HSP90B1, CAP1, TUBB, RPN2, EEF1B2, RAC2, VDAC1, LAMP1, HSP90AB1, HSPD1

Column: pone.0303686.s003.xlsx-Most_modulated_p_0_2-Gene_names
Genes (43): HSP90AB1, HSPA6, PDIA6, RAB7A, SEC22B, LAMP1, AGO2, TUBB, TMEM33, HSD17B4, EEF1G, CAP1, PDIA3, HSPD1, SLC25A5, ANPEP, ATP5F1A, VDAC1, PPT1, STUB1, EEF1B2, HSPA5, P4HB, DDOST, GSTP1, PPIB, FABP5, AGO1, HSPA8, RPN1, PRDX1, GRPEL1, RPN2, RAC2, HSPA9, LANCL1, MSN, CALR, ITGB2, HSP90B1, GAPDH, RPS3, ATP5F1B
